Gene lists read by software from the paper's tables and supplementary files (Rummagene). Names were converted to human gene symbols, whatever the organism studied; row order is not kept.

Genes (20): ABAT AGXT2 ALDH6A1 CAD CPS1 DHODH DPYD DPYS GLS2 NT5C NT5C3A OTC RRM1 RRM2 RRM2B TK2 TYMP TYMS UMPS UPB1
Column: medi-104-e41369-s001.xlsx-S1-Table_S1_Collection_of_Genes_Involved_in_Pyrimidine_Metabolism

Genes (98): AK3 CAD CANT1 CDA CMPK1 CMPK2 CTPS1 CTPS2 DCK DCTD DHODH DPYD DPYS DTYMK DUT ENTPD1 ENTPD3 ENTPD4 ENTPD5 ENTPD6 ENTPD8 ITPA NME1 NME1-NME2 NME2 NME3 NME4 NME5 NME6 NME7 NT5C NT5C1A NT5C1B NT5C2 NT5C3A NT5E NT5M NUDT2 PNP PNPT1 POLA1 POLA2 POLD1 POLD2 POLD3 POLD4 POLE POLE2 POLE3 POLE4 POLR1A POLR1B POLR1C POLR1D POLR1E POLR1H POLR2A POLR2B POLR2C POLR2D POLR2E POLR2F POLR2G POLR2H POLR2I POLR2J POLR2J2 POLR2J3 POLR2K POLR2L POLR3A POLR3B POLR3C POLR3D POLR3F POLR3G POLR3GL POLR3H POLR3K PRIM1 PRIM2 RRM1 RRM2 RRM2B TK1 TK2 TXNRD1 TXNRD2 TYMP TYMS UCK1 UCK2 UCKL1 UMPS UPB1 UPP1 UPP2 UPRT
Column: medi-104-e41369-s001.xlsx-S1-Unnamed_1

Genes (12): AGXT2 DPYD DPYS NT5C NT5C1A NT5C3A NT5E NT5M TYMP UPB1 UPP1 UPP2
Column: medi-104-e41369-s001.xlsx-S1-Unnamed_2

Genes (15): CKB DHODH DPYD DPYS NT5C NT5C3A PUS1 RRM1 RRM2 RRM2B TK2 TYMP TYMS UMPS UPB1
Column: medi-104-e41369-s001.xlsx-S1-Unnamed_3

Paper: PMC11789914
